Gene lists read by software from the paper's tables and supplementary files (Rummagene). Names were converted to human gene symbols, whatever the organism studied; row order is not kept.

Genes (11): CCL2 CCL20 CXCL1 IL10 IL11 IL13 IL17A IL22 IL4 IL6 VEGFA
Column: cancers-15-05359.nxml--Cytokine
Caption: their involvement in tumor initiation, invasion, and resistance to cancer treatments is well established (**Table 1**)  Main cytokines involved in CRLM developmentCCL2CCL20CXCL1IFNγIL-1 βIL-4IL-6IL-8IL-10IL-11IL-12IL-13IL-17AIL-22IL-33MMPsTNFαTGFβVEGF

Paper: PMC10670198
